Gene lists read by software from the paper's tables and supplementary files (Rummagene). Names were converted to human gene symbols, whatever the organism studied; row order is not kept.

Genes (35): PBX1 ADAMTS19 APOBEC2 ABRA SSBP2 BARD1 HDAC9 TRIM55 RUNX1T1 SORBS2 AGT TRIM24 TOP2A H1-5 HEY2 GATA6 LRRFIP1 HIF3A LMNB1 HMGB2 WDR76 NKX2-5 EYA1 H1-3 RARB CXXC4 ERBB4 TBX20 HAND1 SMYD1 BMP7 BUB1 MEIS2 BCL11A ETV1
Column: cir-146-1518-s002.xlsx-Table_S1_List_of_TFs-Unnamed_1

Paper: PMC9662826
